Paper: PMC11879016
Gene lists read by software from the paper's tables and supplementary files (Rummagene). Names were converted to human gene symbols, whatever the organism studied; row order is not kept.

Column: gfae204.nxml-Table_1-Gene
Genes (41): ABCG2 ADRA2C ALPL ANXA9 AOPEP AQP1 ASCC3 BCAS3 CASR CLDN10 CLDN14 CYP24A1 DGKD DGKH DOCK3 GIPR HIBADH ISL1 KCNK5 MAPT PDE8A POC1A PRKAR2A PRRT1 RGS14 RNLS RSPH14 SHROOM3 SLC12A1 SLC22A2 SLC30A10 SLC39A11 SLC41A1 STAP2 TFAP2B TMEM252 TRPV5 UGT8 VEGFA ZFPM1 ZNF468
